Gene lists read by software from the paper's tables and supplementary files (Rummagene). Names were converted to human gene symbols, whatever the organism studied; row order is not kept.

Genes (6): CD14, IL1A, IL1B, IL1R1, IL6, MMP3
Column: 1477-9560-6-11.nxml--Gene
Caption: Table **3**  Proinflammatory SNPs stratified by smoking status demonstrating the number of cases and controls, and Odds Ratio, 95%CI and p-values in an age-, race-adjusted additive modelCD14IL1AIL1R1IL1BIL6MMP3

Paper: PMC2533289
